Paper: PMC2914766
Gene lists read by software from the paper's tables and supplementary files (Rummagene). Names were converted to human gene symbols, whatever the organism studied; row order is not kept.

Column: 1471-2156-11-63-S17.XLS-stickleback_synteny_hits-Unnamed_3
Caption: on RT-12 containing this gene (see Additional Files 12, 13, 14, 15, 16 and **17**)  Additional file 17Putative homologies of rainbow trout QTL regions to key growth and energy homeostasis regulating genes in the stickleback genome  Click here for file
Genes (66): CEBPB CEBPD CEBPG CEBPZ ESR1 ESR2 ESRRG FBXO32 GABPA GH2 GHRHR ID1 ID2 ID3 ID4 IGF1 IGF2 IGF2BP1 IGF2BP2 IGF2BP3 IGF2R IGFBP4 IGFBPL1 LEPROT LEPROTL1 MCHR1 MED12 MED13L MED14 MED16 MED17 MED24 MYF6 MYOG NCOR2 NFIA NFIB NFIC NFIX NRF1 OAZ1 OAZ2 ODC1 POU1F1 PPARD PPARGC1A PPARGC1B RAB13 RERG RERGL RGS2 SCAP SIRT2 SIRT3 SIRT4 SIRT6 SIRT7 SIX1 SIX4 SREBF1 SREBF2 SST SSTR3 SSTR4 THRB YBX1

Column: 1471-2156-11-63-S13.XLS-medaka-homology-Unnamed_5
Caption: the rainbow trout QTL region on RT-12 containing this gene (see Additional Files 12, **13**)  Additional file 13Putative homologies of rainbow trout BW and K QTL regions to the medaka genome (ENSEMBL HdR) build depicting +/-2 Mb windows to the regions of putative encompassed homology  Click here for file
Genes (238): ABCA12 ABCB11 ABHD13 ABHD14B ABI3BP ABO ACAD9 ACP2 ACVR1B ACVRL1 ACY1 ADAMTS9 ALAS1 ANKRD33 APCDD1L APEH ARHGAP40 ARL13B ASB8 ATG13 ATP5F1B ATP5MC1 ATXN7 AVIL B9D2 BAP1 BCDIN3D BLOC1S1 C3orf18 C3orf38 C3orf70 C7orf57 CACNB4 CBX5 CCDC80 CCDC89 CD28 CDK2 CDK4 CELF4 CENPL CEP97 CERS6 CFAP91 CHMP2B CNPY2 COPZ1 CREB3L1 CYB561D2 CYP27B1 CYP4F2 DCTN2 DDIT3 DDX24 DHH DHRS9 DNAJC14 DNAJC22 DTX3L EEF1AKMT1 EEF1AKMT3 EEFSEC EHHADH EIF4E3 ENOX1 EOGT EPHA3 ERC2 ERCC1 ESPL1 FAIM FAM107A FAM117B FASTKD1 FASTKD5 FBXO3 FBXO47 FDX1 FER1L6 FEZF2 FILIP1L FKBP11 FMNL3 FSTL1 G6PC2 GABRG3 GALNT6 GCA GDF11 GGACT GGH GLT8D1 GLYCTK GNL3 GPD1L GPR137C GPR15 GPX1 GXYLT2 H1-8 HARBI1 HEG1 HEMK1 HNRNPA3 HOXC4 HTR1F HYAL1 ICA1L IFFO2 IFIH1 IL10 INHBE INO80D ITGA7 ITGAV KBTBD8 KIF21B LACC1 LMCD1 LMLN LRRC58 LRRN1 LRTM1 LTBR LYAR MANF MAP3K13 MCM2 MCRS1 MFSD6 MKRN2 MMP24 MON1A MOSPD2 MTMR14 MUSTN1 MYCBP2 MYG1 MYL6B MYO16 NAAA NALF1 NAXD NBEAL1 NCKAP1L NEK4 NFE2L2 NICN1 NME9 NOP58 NOSTRIN NPEPL1 NPRL2 NR1I2 OS9 OSBPL11 OSGEPL1 OTUB2 PARP3 PARP9 PDE1B PDZRN3 PFDN5 POC1A PODXL2 POGLUT1 POU1F1 PRKAG1 PRPH PSMD6 PTMS PXN RAPH1 RBM15B RDH5 RPE RPN1 RRP9 RUVBL1 SACK1E SEMA3F SENP1 SFMBT1 SLC12A8 SLC25A26 SLC35A5 SLC61A1 SLITRK6 SMUG1 SOAT2 SP1 SP7 SP9 SPC25 SPCS1 SRGAP2 STAT2 STK39 STX19 SUCLG2 TAFA4 TARBP2 TCTA TESPA1 TEX264 TFG TGM5 THOC7 TIMELESS TIMMDC1 TKTL2 TLR9 TMEM128 TMEM41A TMF1 TMPRSS12 TPGS2 TRAIP TTN TUSC2 TXNDC16 TXNRD3 UBA7 UROC1 USP4 UTP3 VGLL3 VHLL VWA8 WDR1 WDR12 ZC3H10 ZMYND10 ZNF142 ZNF148 ZNF385A ZNF554 ZNF740

Column: 1471-2156-11-63-S16.XLS-medaka_synteny_hits-Unnamed_3
Caption: QTL region on RT-12 containing this gene (see Additional Files 12, 13, 14, 15, **16**)  Additional file 16Putative homologies of rainbow trout QTL regions to key growth and energy homeostasis regulating genes in the medaka genome  Click here for file
Genes (60): CEBPB CEBPD CEBPG CEBPZ ESR1 FBXO32 GABPA GH2 GHRHR ID1 ID2 ID3 ID4 IGF1 IGF2 IGF2BP2 IGF2BP3 IGFBP3 IGFBP4 ING1 LEPROT MCHR1 MDFI MED12 MED13L MED14 MED16 MED17 MED24 MYF5 MYF6 MYOD1 MYOG NCOR2 NFIA NFIB NFIC NRF1 OAZ1 OAZ2 ODC1 PAX7 POU1F1 PPARGC1A RERG RERGL SCAP SIRT1 SIRT2 SIRT3 SIRT4 SIRT6 SIRT7 SIX1 SIX4 SREBF1 SREBF2 SSTR5 UHRF1 ZNHIT3
